Paper: PMC5021113
Gene lists read by software from the paper's tables and supplementary files (Rummagene). Names were converted to human gene symbols, whatever the organism studied; row order is not kept.

Column: JOR-34-1327.nxml--Marker
Caption: Protein expression of KRT8, KRT18, KRT19, CD**2**  Immunohistochemistry Methodology: Details of the Antibodies and Antigen Retrieval Methods Used for Each MarkerKRT8KRT18KRT19CD24GAL3CD55CTGFBASP1Tie2CD90E‐CadT
Genes (10): BASP1 CCN2 CD24 CD55 KRT18 KRT19 KRT8 LGALS3 TBXT THY1
